Paper: PMC9110779
Gene lists read by software from the paper's tables and supplementary files (Rummagene). Names were converted to human gene symbols, whatever the organism studied; row order is not kept.

Column: Table_2.xlsx-CHOL-id
Caption: The DEGs between the low- and high-SPA17 subgroup for each cancer are shown in **Supplementary Table 2**  Click here for additional data file
Genes (874): RANBP17, DNAH1, LAMB4, SWI5, PIGL, ELOVL5, MTMR4, C1QTNF9, CNN1, GOLGA8A, CNTFR, MLIP, ZNF12, CBY1, GGA3, TFF2, RDH16, ZBTB39, RHBG, LRIG2, DPYSL4, PRKAG2, AKAP3, IFNGR2, PTCD2, OLFML3, TBCB, CYP3A43, PPME1, RICTOR, ILK, HELZ, EME2, CHIC2, MYL9, RREB1, DNAAF11, RABGGTB, CYP2C19, NUGGC, COL13A1, INO80D, PIKFYVE, RPS6KA3, KLK6, DCUN1D5, NLRP7, PHLDA2, ASTN1, HEMK2, MICOS10, CTNNAL1, PLCB3, SPA17, PUS10, ATL2, TMEM106B, MS4A3, MRGBP, SOS1, COIL, PDE9A, FAM228A, ATG16L1, IL23R, ALKAL2, TRAF3IP2, CACNA1E, CSAD, SPACA9, HSF2BP, B3GALT6, TTI2, APLP2, IL6R, ENKUR, FOXC1, LEAP2, MCM9, SNRPD1, TTYH2, ACADSB, SHE, SPTLC1, BLTP3A, PKNOX1, REV3L, C9orf50, CARD19, AKAP17A, NCAM1, DYNLRB1, MED27, PPARA, HOMER3, STPG1, NKAPD1, PNMA8A, ALOX15, RBP5, POLH, TAS2R10, PODNL1, ATOSA, SHOC1, OSBPL9, CHRAC1, WTIP, NTM, RGN, CAPN14, NIBAN2, FANK1, DYNLL1, ADCY10, CATSPER1, GCLC, CRYZL1, SLC35D1, RAD23B, TUBB4B, FANCG, TSPAN4, TYW5, APTX, ZNF652, HSBP1, NMU, BACH2, TTC31, CDC25B, ARFGEF2, DUS1L, NANS, TTYH1, PGAP4, CHD1, HINT2, TNFRSF19, SERPINE3, ATXN7L1, ATF6B, PRMT7, GCM1, AP1M2, POLR3D, WDR11, ADGRL2, CYP19A1, XRN1, C6orf89, APCDD1L, TMEM200B, MDH1B, STOML1, MAN2C1, SPOCD1, MMP11, THPO, CFAP300, ABCC2, HMGXB3, C9orf153, CRIPTO, IGFBP6, LENEP, SETBP1, FLYWCH2, ODAD4, RBM44, NLRX1, VAMP7, GRIN2C, BARHL1, BUD13, CASQ1, FBXO9, SH2D1B, ANKRD42, ZZZ3, PAAF1, DNAJB13, PSMG2, CSE1L, DTWD1, GNB2, SLC35F6, UGT1A5, PDLIM7, TTF1, NLRP6, ANKRD13C, TMED1, LIMS3, SGCB, CDHR3, CST6, CHMP5, IFT74, LDB1, SLC16A13, UBE2R2, LSM1, MYADM, PLD6, PTRH1, TAGLN2, HRAS, GRAMD4, UBN2, MC1R, PLEKHF1, TMIGD1, ARR3, SLC26A1, PEX11G, KIF9, DENND5B, OSGEPL1, C6orf52, CTXN1, HNRNPK, PLIN4, NT5DC2, PYCR3, FBXL8, DNHD1, TUBB3, MTF2, GXYLT1, CLTA, ZP1, POM121, CYP4F22, BRD3OS, GUCA1B, LMF2, WFDC3, NWD2, TP53INP1, DRC4, TAF6, FSTL3, HSPB1, CDC123, CLBA1, TPI1, DMAC1, ZNG1F, CSTB, PTPN2, EFCAB6, TMEM218, USP33, ZBTB47, PLGRKT, CBFA2T2, ATP6V1E1, VAMP3, C5orf47, TMEM258, GTPBP2, TBL1X, WDR54, SEMA3C, TAS2R5, LCN2, CFAP53, TTBK1, HYCC2, MED13, P4HA1, BANF1, C1orf52, TRPC4, LMNA, HIBADH, TRIM66, TAF11, TREM1, PNRC1, HRH4, NUTF2, SMTNL2, KDM4A, DNAAF3, POMZP3, FHIP2A, REEP2, STOML2, NUMBL, HMBS, RTP1, TTLL1, SUPT20HL2, ANXA2, YWHAE, PPP1R14B, CMC2, PPP1R14A, SATL1, SIAE, PANX2, IP6K3, SYT8, MIGA1, CCNO, SOFU1, MFSD8, EXOC7, UPK1A, ENPP4, SNX13, NMB, TMEM233, RABAC1, SMCR8, MMP19, SMU1, DMBT1, ZNF775, SPATA33, ATP8A2, CRIP3, PRKCA, HDAC6, PDGFB, PPP1R42, DBN1, CYP2D6, ING2, ARHGDIG, UBD, ANKS1A, CEP41, FNIP1, F5, ABCA4, LMAN2L, TIMM8B, GFUS, GTF2A2, CDH23, TUBA3C, USP27X, DYNC2H1, AOPEP, MMP3, CILK1, CLEC11A, RUVBL1, MIER1, MDM2, GGACT, LRTOMT, ZBTB33, FAM229B, EMC8, WDR38, CTSL, ENHO, C6orf62, SNAPC2, ACD, ATP5MF, MKRN3, MAN2A2, TMSB15A, CD300LG, RPTOR, POLR2L, PRP4K, KMO, TAGLN, TRIP6, GNRH2, ABCA10, SLCO1A2, LGALS1, LGSN, MAFF, NUP93, POLR2H, UCN2, ANKRD55, MICU2, SH3BGR, BTN3A1, CCNG1, IL12RB2, CPEB2, SRR, BAG1, TRUB1, TWIST1, TUBA3E, IRX3, GDF7, NKAIN4, CTNNBIP1, FAM86B1, DNAJC1, HARS2, SEH1L, MATN3, MON2, KCNQ2, PEDS1-UBE2V1, FBXO15, AGL, ARL2, JADE3, PLIN1, INSM2, ZNF354B, CRACR2B, MANF, NCS1, TMEM131, OR9I1, ZRANB2, VKORC1, MIEF1, PHYKPL, WNT2B, CDC42SE2, MSRB2, THOC7, ECHDC2, WDR36, GABARAPL2, ITSN2, ALKBH3, COG7, SSBP1, RAB1B, HEATR4, PRDM5, CFL1, VASP, BIRC6, SRSF11, ELOC, PTS, RNF44, DNAI7, CCIN, CNDP1, POTEE, NTF4, YWHAB, DNTTIP1, KLHL32, PHLDB1, ATG9B, ABCG2, ACOT9, TSC2, SHFL, TUBA3D, TTC12, CYBC1, XIRP1, STOML3, SIRPB1, PPIP5K2, EML4, DIP2B, IFT52, VCP, CDKL3, TEX10, TOMM5, BACE1, TPRG1, MED19, SH3GL1, EDRF1, YIF1B, ZNF492, ZNF185, RPS6KB1, HIPK2, NAE1, SPMIP8, FGF13, MYSM1, TRIM39, CCL27, SLC25A16, SGSM1, YIF1A, RNF183, FBH1, APBB3, ZNF763, ATP6V1C2, PIH1D2, DPP6, UBE2NL, TM2D2, COPS7A, CLIP1, COG8, TPM2, POMP, CFAP298, ZBTB9, ELOVL2, ZNF449, ALG9, GIPC1, MIPEP, FIGNL2, PPP1R13L, S100A2, TUT4, XPNPEP1, TSPO, MUC6, ALDH5A1, APOL6, ASH2L, KNOP1, RAP2C, PHOX2A, KCNJ9, PNCK, BLOC1S2, WNT3, KCNE1, GTF2F2, ELAC1, NTSR1, DUSP16, MAP1S, RNH1, RIPPLY3, CETN3, ADAM32, TRPV4, TNRC6A, KARS1, IFT56, USP49, LRRC8B, SERTAD1, CREBZF, SCAND3, RAPGEF4, MIF, CCNT2, PHF3, AKR1C8, ZXDA, RASGEF1A, MYCN, USP30, NME9, AK8, LY6G5B, LURAP1, NICOL1, IFT22, IER5L, ACADM, CERS3, BARX2, PIWIL2, SGPP1, PUM3, SEMA3B, H4C14, WNT9B, THYN1, MFAP2, LSMEM1, LENG9, GRIPAP1, GRPEL2, CRIP2, RUSC2, ZYG11B, ACTG2, WASHC2C, SERTAD3, ENY2, TMEM179B, GNG10, GLRX2, CHMP1A, EFCAB14, DLL1, SH3GL2, SFRP5, SEC61G, KLK10, SLC60A1, CDK20, C22orf23, WSB1, ZNF75D, PDAP1, ZNF366, CATSPERQ, ZNF195, MED23, CFDP1, ACVR1C, PSMC1, CCL15, POLD3, DDX10, PSMG1, ZFAND4, GAS2L1, RANBP1, TUBB6, RAPSN, DPYSL2, LIG1, GCNT2, SELENOP, DRC10, PUM2, USP42, LIFR, FAM120AOS, TSPYL1, ANXA8, PWWP3B, LYG2, CAVIN1, PLPP3, SHOX, SP2, ZNF318, SERPINF2, CCDC144A, RASSF7, MYL6, PRKCG, LRRC8D, CAPNS1, PNISR, OVGP1, FLCN, CMTR1, FMR1, CFAP20, PFDN4, MEIG1, OGT, C2orf81, EYS, HIKESHI, SNRNP48, CSRP1, ATAD2B, SCN8A, TAS2R4, SUGT1, MAPRE1, SUMO3, PIEZO1, FBXW9, ST6GAL1, METTL5, CD151, REG1B, PLAGL2, NXT2, CYP4F3, STIP1, TEAD4, PTTG1IP, RELN, NLRP2, SLC26A8, ZNF142, RBM33, DELE1, AIRIM, GALM, CLTB, AGO3, TNNI2, ILRUN, SPRR2A, SERPINB2, CBLN3, TAF15, PTPA, LAMB2, DCX, TFAP2C, DYNC2I2, ANXA8L1, PMEPA1, RPS6KA4, ZNF438, PTGDR, CYP2D7, AP1S1, PHF8, DNAJC27, CHST6, PSMA7, TIGD5, CDK19, CGB8, ZNF275, SLC35A3, COPS5, MTMR10, ACKR5, TRAPPC4, LUC7L3, CD160, CIMIP1, ASB8, GCNA, RPL7L1, TATDN1, ENGASE, DPP4, ODF2, GDI2, SEC61B, ZNF451, RPL26L1, PNPLA2, SLC6A13, NMT2, HES4, MYPOP, C9orf85, DMXL1, FLRT2, PTPDC1, ZNHIT6, SLC27A1, EPS15, KDM4E, TMEM141, UGT1A6, CREB3, LANCL2, SULT2B1, COMMD3, ABCA5, SCML1, GPLD1, RNF213, PRPF4, STAC2, PSENEN, H3C4, XPA, GNPTAB, OLFM2, NME7, RPP25L, DCTN3, DNAJB7, CFAP77, DYNLRB2, SLC17A2, LDAH, ST14, STT3A, MRPL50, DYNLT2, USP34, PHKA2, NSMCE1, OSGIN1, RNPC3, SLC40A1, IFT46, TENM1, DCTN5, KLHL29, FAP, ORMDL2, MIOX, FBXO6, ANP32B, B3GNT7, CDCP1, USB1, NUP153, SERPINH1, BMP1, CYSRT1, IFT43, ZW10, FMO4, TRIM38, PCBP1, UGT1A3, SLC60A2, TUBGCP6, TOMM34, CEP164, SMC5, GDF1, MB21D2, CYB5D2, SUSD2, SPIN3, REXO2, REG1A, LHB, PCSK1N, OTULIN, ALLC, TMEM170B, GRP, RCN3, HSFX2, CLCN5, IFTAP, ZNF674, IFT88, MRPL51, COPG2, TMEM59L, IL11, LRRIQ1, ZDHHC12, GCC1, CYP4Z1, FMR1NB, UBC, FOXN3, BICRAL, THEM4, ENKD1, DNAAF19, XKRX, USF3, NTAN1, VSIG2, SESN1, CYP17A1, PPIC, KCNK4, DNAJA1, TEX26, CYP2F1, IL36G, TNRC6B, PM20D2, NDUFB6, MIOS, SLC38A2, SLC12A4, PSD4, TAX1BP3, PPP2R3C, TMEM240, DUSP10, RHOA, DIO1, BEX2, SLC34A1, EGR4, IFT38, ZFYVE26, USP24, ETV2, GRM6, SLC5A6
